Gene lists read by software from the paper's tables and supplementary files (Rummagene). Names were converted to human gene symbols, whatever the organism studied; row order is not kept.

Genes (5): LIAS, MED28, MTR, MUC5B, STS
Column: elife-110073-fig2-data1.xlsx-C-Line_plot_of_A_B_compartment_strength_per_biological_replicate; elife-110073-fig3-data1.xlsx-C-Line_plot_of_A_B_compartment_strength_per_biological_replicate; elife-110073-fig3-figsupp2-data1.xlsx-S7B-condition; elife-110073-fig4-data1.xlsx-B-cell_cycle_phase; elife-110073-fig4-figsupp2-data1.xlsx-C-averagemsgRatio; and 9 more

Paper: PMC13641764
